Gene lists read by software from the paper's tables and supplementary files (Rummagene). Names were converted to human gene symbols, whatever the organism studied; row order is not kept.

Genes (5): IDH3A, ACLY, TEAD1, SDHA, ACO1
Column: cancers-12-02939.nxml--Gene-SNP_1
Caption: **Table 1**  Information on SNPs that were included in the present studyControlSDHCMDH1IDH1SUCLG2SDHAACO1OGDHLDLATPCK2IDH3AACLY

Paper: PMC7601149
